Paper: PMC8843031
Gene lists read by software from the paper's tables and supplementary files (Rummagene). Names were converted to human gene symbols, whatever the organism studied; row order is not kept.

Column: v1.xml-Table_5-Gene
Genes (8): ALCAM, BIN1, APOE, GPC6, RBFOX1, CLU, SORL1, SPI1
